Paper: PMC8239256
Gene lists read by software from the paper's tables and supplementary files (Rummagene). Names were converted to human gene symbols, whatever the organism studied; row order is not kept.

Column: ijn-16-4251.nxml--Formulation
Caption: time, higher permeability coefficient with enhanced E.I. from 1.06 to 1.76 as revealed in (**Table 4**)  Ex vivo Permeation Parameters of Ethosomal RP FormulationsF1F2F3F4F5F6F7F8F9F10F11F12F13F14F15RP suspension
Genes (10): ATP5PF, F8, F2, F10, F11, F9, F3, F12, F5, F7
